Source: Rummagene, which extracts columns of genes from supplementary tables. Genes are given as human symbols even where the study used another organism, and not in the table's order.

Genes (469): ABAT ABCA2 ABCG5 ACAT1 ACOT11 ACOX2 ACSF2 ACSF3 ACSS2 ACTRT2 ADAMTS12 ADGRD1 ADGRG1 ADSS1 ADTRP AGAP1 AGAP2 AGBL4 AGPAT3 AGXT AHRR AIP ALDH8A1 ALPI ANKRD30A ANKRD33 ANKRD40CL ANPEP APOA1 ARHGAP35 ARHGEF10 ARID1B ARIH1 ASPG ASPNAT ASPSCR1 ATCAY ATOH1 ATP11A ATP6V0A4 ATP6V0E2 ATRIP AXIN2 AZIN1 B3GNT2 BCL11B BIN1 BIN2 BLCAP BOLA2 BRD1 BSX C10orf90 C16orf95 C19orf12 C1QB C1QTNF8 C1orf210 C22orf23 C3 C5orf15 C6orf132 CACNA2D2 CACNA2D4 CACNB1 CALCR CALML3 CAPN15 CASZ1 CCDC142 CCDC40 CCHCR1 CCL15 CCNE1 CCR6 CD74 CDC5L CDH23 CDON CDX1 CHD7 CHP2 CHRM1 CHST12 CLDN4 CLEC4G CLSTN1 CMIP CNTNAP5 COL18A1 COL4A2 COL9A3 COMTD1 COQ8A CRAMP1 CTBP1 CTDSPL CTH CXCL17 CXXC5 CYB561 CYP4V2 CYTH3 DAGLA DCTD DEDD DENND2D DHH DIP2C DISP1 DKK3 DQX1 DSCAML1 DTNB EFNA1 EGFL8 EGFR ELN EMID1 ENC1 ENTPD2 EPHB3 ERCC1 ERGIC1 ERICH1 ETV5 EXT1 F7 FABP1 FAM110A FAM131C FAM20C FBXL15 FBXO2 FER1L6 FGF9 FIS1 FLI1 FLVCR2 FMNL2 FOXG1 FOXL1 FOXP4 FRMD1 FUT2 FZD7 G6PC1 GBA3 GGT1 GIPC1 GLI3 GNA11 GPANK1 GPSM3 GREM2 GRIK4 GSTZ1 HAAO HEATR1 HHIPL1 HILPDA HIPK3 HLA-DMA HLA-DPA1 HLA-DPB1 HLA-E HMCES HNF1B HNF4A HOPX HPCAL1 HS6ST1 HTR7 ID2 ID3 IDNK IER5L IFT140 IGF2R IGIP IGSF23 IMMP2L INAVA INPP5A INSIG1 IRF4 IRF7 JADE2 JRK KCNE1 KCNG2 KCNH2 KCNJ10 KDM4B KHDRBS1 KIAA1217 KIAA2012 KIFC3 KIRREL3 KLF13 KLHDC7B KLK1 KRT19 KRT80 L3MBTL4 LAPTM5 LASP1 LCLAT1 LDB3 LDLRAD3 LEMD2 LIG4 LINGO3 LMTK1 LMTK2 LRP5 LRRC43 LRRC47 LRRC75A LRRN1 LTBP3 LTK LZTS3 MAB21L3 MAB21L4 MAD1L1 MAFK MAPK3 MATN1 MCHR2 MCTP2 MDH1 METRNL METTL17 MFHAS1 MGMT MICAL3 MON1A MRPL57 MSI2 MSX2 MT1M MTCL2 MTIF3 MVB12B MYBL1 MYCBPAP MYH9 MYO1G MYOF MYOM2 NAE1 NAV2 NAXD NAXE NCOR2 NEDD1 NEURL3 NFASC NFATC1 NFATC2 NFIC NHSL1 NID2 NIPA1 NOL4L NOX3 NPAS2 NPC1L1 NPM2 NR1I3 NR2F2 NRAP NTM NUFIP1 NXN OLFM4 OLIG3 OPCML OSM P2RX5 P2RY2 P3H1 PALM PAQR6 PAX2 PCDH1 PCK1 PCNT PDZK1 PHAF1 PHGR1 PHLDB1 PI4KB PITX2 PKLR PLA2G2E PLB1 PLCB2 PLEKHB2 PLEKHG6 PLXNB2 PODXL POFUT2 POLR1H POLR3E POMT2 POTEA POU3F3 PPARGC1A PPM1H PPP1CC PPP1R16A PPP2R1A PRDM16 PRDM2 PRKAG2 PRKAR1B PRKCZ PROZ PRPF6 PRR15L PRR20D PSMB9 PTK2B PTP4A2 PTPRN2 PXK QTRT1 RAB11FIP1 RAB11FIP3 RAB11FIP5 RAB35 RAB3IL1 RAP1A RAP1GAP2 RARS2 RASA3 RASGRF2 RBP1 RBP2 RECQL5 REM2 RFPL2 RGS12 RGS14 RILP RIMBP2 RIN3 RIPK4 RNF187 RORC RP1 RRAGC RTP5 S1PR4 SACK1H SAP30BP SBK3 SCRIB SCTR SDK1 SEC23B SFTPD SH3BP4 SHE SHH SIRPA SKI SLC10A2 SLC17A4 SLC19A1 SLC2A7 SLC30A1 SLC30A10 SLC38A10 SLC38A11 SLC39A4 SLC44A4 SLC45A4 SLC47A2 SLC4A2 SLC4A3 SLC5A2 SLC5A4 SLC5A9 SLC67A1 SLC6A19 SLC7A7 SLCO3A1 SLCO4A1 SMAD6 SMIM24 SND1 SNX20 SNX24 SOD3 SORBS1 SOWAHC SPACA7 SPAST SPECC1 SSBP3 STARD13 STUM SULT2B1 SYNPO TAF1B TAP1 TAP2 TBC1D16 TCERG1L TCF3 TDRD5 TEKT5 THBS2 THSD4 TIE1 TINAGL1 TJAP1 TJP1 TKFC TLR1 TM6SF2 TMEM17 TMEM229A TMEM242 TMEM273 TMEM33 TMPRSS4 TMTC1 TMUB1 TNNT2 TNS4 TNXB TRAF7 TREML2 TRERF1 TRIB1 TRIM26 TSN TTBK1 TTLL11 TULP4 UBASH3A UNC5A UNC5C USF3 VILL VWA7 WDR1 WDR37 WDR5 WFDC1 WFDC10B WIPI2 WNK2 WWTR1 XPNPEP1 XYLT1 ZC3H12D ZDHHC17 ZFYVE28 ZMYM5 ZNF469 ZNF543 ZNF579 ZNF703 ZSCAN25
Column: 41598_2018_37746_MOESM4_ESM.xlsx-Epithelial_cells-Unnamed_3
Caption: were more variable in CD, and were not enriched in any particular term (Table **S4**)  Supplementary Table S4

Genes (448): ABAT ABCA2 ABCG5 ACAT1 ACOX2 ACSF2 ACSF3 ACSS2 ACTRT2 ADGRD1 ADGRG1 ADSS1 ADTRP AGAP1 AGPAT3 AGXT AHRR AIP ALDH8A1 ALPI ANKRD30A ANKRD33 ANKRD40CL ANPEP APOA1 ARID1B ARIH1 ARL5C ASPG ASPNAT ASPSCR1 ATCAY ATOH1 ATP11A ATP6V0A4 AXIN2 AZIN1 B3GNT4 BCL11B BEND5 BHLHA15 BIN1 BIN2 BLCAP BSX C10orf105 C10orf90 C16orf54 C16orf95 C19orf12 C1QB C1QTNF8 C1orf210 C20orf204 C22orf23 C22orf42 C3 C5orf15 C6orf132 CACNA2D4 CALCR CALML3 CAPN13 CASZ1 CCDC40 CCNE1 CCR6 CD74 CDON CDX1 CEP164 CHP2 CHRM1 CHST12 CLDN15 CLDN19 CLDN4 CLEC4G CLSTN1 CNTNAP5 COBLL1 COL4A2 COL9A3 COMTD1 COQ8A CRAMP1 CTBP1 CTDSPL CTH CUEDC2 CXCL17 CXXC5 CYB561 CYP3A5 CYP4V2 CYTH3 DAGLA DCTD DDB1 DENND2D DHH DIP2A DIP2C DKK3 DNM2 DQX1 DTNB EFNA1 EGFL8 ELN EMID1 ENTPD2 ENTREP2 EPHB3 ERCC1 ERGIC1 ERICH1 ERLN ETV5 EXT1 F7 FABP1 FADS3 FAM110A FAM131C FAM151A FAM20C FBXO2 FEZF1 FGF9 FLI1 FLVCR2 FMN2 FMNL2 FOXG1 FOXL1 FOXP4 FRMD1 FUT2 FZD7 G6PC1 GBA3 GGT1 GHRL GIPC1 GLI3 GNA11 GPANK1 GRIK4 GSTZ1 HAAO HAPLN4 HEATR1 HEXB HILPDA HIPK3 HLA-DMA HLA-DOB HLA-DPA1 HLA-DPB1 HLA-DRB1 HLA-E HNF1B HNF4A HOPX HPCAL1 HS6ST1 HTR7 ID2 ID3 IDNK IER5L IGIP IGSF23 INAVA INPP5A INSIG1 IP6K3 IRF4 IRF7 ITGB4 JADE2 JRK KBTBD11 KCNE1 KCNG2 KCNH2 KDM4B KHDRBS1 KIAA1217 KIAA2012 KIFC3 KLF13 KLHDC7B KLK1 KRT15 KRT80 L3MBTL4 LAPTM5 LASP1NB LDB3 LDLRAD3 LIG4 LIMK1 LINGO3 LMTK1 LRRC47 LRRC75A LRRN1 LRRN3 LTBP3 LTK LZTS3 MAB21L3 MAB21L4 MAFK MAPK3 MCHR2 MCTP2 MDH1 METRNL METTL17 MFHAS1 MICAL3 MISP MRPL37 MSI2 MST1R MSX2 MT1B MT1E MTCL2 MTIF3 MVB12B MXD4 MYCBPAP MYH9 MYO1G MYOF MYOM2 NAE1 NAXD NAXE NCOR2 NEDD1 NEURL3 NFASC NFATC1 NHSL1 NIPA1 NIT1 NOL4L NOX3 NPAS1 NPAS2 NPC1L1 NPM2 NR1I3 NR2F2 NRAP NTM NUFIP1 NXN OLFM4 OLIG3 OPCML OR1D5 OSM P2RX5 P2RY2 PAQR6 PAX2 PBX2 PCDH1 PCK1 PDZK1 PHAF1 PHGR1 PHLDA2 PHLDB1 PI4KB PIGM PITX2 PKLR PLA2G2E PLB1 PLCB2 PLEKHG6 PLXNB2 PODXL POFUT2 POLR3E POMT2 POTEA POU3F3 PPARGC1A PPP1CC PPP1R16A PPP2R1A PPP6R3 PRDM16 PRDM2 PRKAG2 PRKAR1B PRKCZ PROZ PRR15L PRR20D PSMB8 PSMB9 PSORS1C2 PTK2B PTP4A2 PXK PYCARD RAB11FIP1 RAB11FIP3 RAB11FIP5 RAB35 RAB6D RAP1A RARS2 RASA3 RASGRF2 RBP1 RBP2 REM2 RGS12 RGS14 RILP RIMBP2 RIN3 RIPK4 RNF187 RORC RP1 RRAGC RTP5 RTRAF S1PR4 SACK1H SBK3 SCRIB SCTR SDK1 SEC23B SFTPD SH3BP4 SHE SHH SIRPA SKA3 SLC10A2 SLC17A4 SLC19A1 SLC2A7 SLC30A1 SLC30A10 SLC38A10 SLC39A4 SLC44A4 SLC45A4 SLC47A2 SLC4A2 SLC4A3 SLC5A2 SLC5A4 SLC5A9 SLC6A19 SLC7A7 SLCO3A1 SLCO4A1 SMAD6 SMIM24 SNX20 SNX24 SOD3 SORBS1 SOWAHC SPACA7 SPAST SPECC1 ST3GAL4 STARD13 STUM SULT2B1 SYNPO TAF1B TAGLN TARS1 TBC1D16 TCF3 TDRD5 TEKT5 THBS2 THSD4 TIE1 TINAGL1 TJAP1 TLR1 TLR5 TMEM115 TMEM17 TMEM181 TMEM204 TMEM229A TMEM242 TMEM273 TMEM33 TMPRSS4 TMTC1 TMUB1 TNNT2 TNS4 TNXB TRAF7 TREML2 TRERF1 TREX1 TRIB1 TRIM26 TSN TTBK1 TTC31 TTLL11 UBASH3A UNC5A UNC5C USF3 VILL VXN WDR1 WDR5 WFDC1 WFDC10B WIPI2 WNK2 WWTR1 XPNPEP1 XYLT1 ZC3H12D ZDHHC17 ZMYM5 ZNF436 ZNF469 ZNF543 ZNF579 ZNF703
Column: 41598_2018_37746_MOESM4_ESM.xlsx-Epithelial_cells-Unnamed_5
Caption: were more variable in CD, and were not enriched in any particular term (Table **S4**)  Supplementary Table S4

Genes (702): AACS ABHD12 ABRAXAS1 ABTB3 ACSM1 ACSS1 ACTL8 ACTN2 ADAMTS12 ADCYAP1 ADCYAP1R1 ADGRA1 ADGRD1 ADHFE1 AGAP1 AGAP2 AGO1 AGO2 AHDC1 AK5 AKNA ALDH1A3 ALDH4A1 ALS2CL AMER3 ANK3 ANKS1B ANO9 AP1S3 AP2S1 AP3B1 APBA2 AQP11 ARHGAP33 ARID1B ARID5A ARL2BP ASB18 ASZ1 ATE1 ATP11A ATP23 ATP6V1C2 B3GNT7 B4GALT1 BACH2 BAHCC1 BAIAP3 BANP BCAR1 BDH1 BICDL1 BNIP3L BOD1 BOLA2 BRF1 BRINP2 BST2 BTF3 C1QL1 C1QL2 CA4 CABLES1 CABP4 CACNA1A CACNA1C CADPS2 CALN1 CAMK2G CAMSAP3 CAND2 CAPN14 CARD11 CASKIN2 CAST CCDC12 CCDC146 CCDC69 CCDC80 CCDC88C CCNL2 CCR3 CD2BP2 CD34 CDC42SE2 CDH9 CDKN3 CES4A CFAP46 CGNL1 CHD6 CHMP7 CHST6 CIDEC CIPC CIT CKLF CLASP1 CLEC12B CLEC19A CMTM7 CNIH2 CNN3 CNPY4 CNTN3 CNTN4 COL13A1 COL16A1 COL26A1 COPZ2 CORO1C COX7C CPNE5 CPNE8 CRADD CREBBP CRTAM CRYBA1 CSGALNACT2 CSK CTBP1 CTDSP2 CTSZ CTTN CUEDC1 CYB5D1 CYFIP1 CYTH3 DAGLB DAPK3 DAPL1 DCPS DCTD DCUN1D2 DEFB131A DFFB DGCR2 DLX2 DNA2 DNAAF4 DNAJB6 DNAJC11 DNAJC28 DNM2 DOT1L DRC11 DRD4 DSP DST DUSP3 DUSP6 DYNC1H1 E2F1 E2F6 EBF1 EDIL3 EEFSEC EEPD1 EFHD1 EFNA3 EHF EHMT1 EIF3H ELF5 ELOVL7 ENGASE ENO2 ENTPD1 ENTREP1 EPB41L4B EPN1 ERICH6B ESRP2 ETAA1 ETS1 ETS2 EVL EXOC3L1 FAM131B FAM168A FAM20C FAM227A FAM53A FAN1 FARP2 FARS2 FARSA FAT2 FBH1 FBLN5 FBXL19 FCHSD2 FCRLB FGD5 FGF12 FGGY FHIP1A FHL2 FLACC1 FLNC FOXF2 FOXI3 FOXK1 FOXN1 FOXO3 FOXP1 FOXQ1 FRG1 FRMD5 FRMD8 FRMPD2 FUS FYN FZD5 G6PC2 GABRB3 GALK2 GALM GALNT16 GALNT9 GATA6 GFRA1 GGT6 GINS2 GINS4 GIP GJB2 GLB1L GNA11 GNL1 GNMT GOLIM4 GOT2 GPRC5A GRB10 GRID1 GRIN2B GRK1 GRPEL1 GSC GSDME GSTM2 GSTP1 GTPBP4 GXYLT1 H1-7 H2BC9 H4C5 HAND1 HAS3 HDAC9 HDC HDLBP HHAT HHIPL2 HLA-C HLA-DMA HLA-DOA HMHB1 HNRNPUL2 HOPX HOXA3 HOXC5 HPCAL1 HS3ST5 HSPA1L HSPB8 ICAM4 ID1 IDH3A IFFO2 IFIT5 IGF2R IGFBP5 IL12RB2 IL17D IL38 INS-IGF2 INSIG1 IQSEC1 IRF2BPL ISX ITGA1 ITGB5 ITPKB JADE2 KANK3 KATNAL1 KATNB1 KCNAB3 KCNH4 KCNK1 KCNK12 KCNQ5 KCTD10 KDELR2 KIAA0513 KIAA0753 KIAA0930 KIAA1549L KL KLF6 KLHL38 KLHL42 KLHL6 KLK7 KMT2D KMT5B KRT26 KRTAP5-9 L3MBTL1 LAP3 LBX1 LCT LDLRAD2 LEUTX LHX1 LIMA1 LIMD1 LIPA LMF1 LMNB2 LOC728743 LONP1 LPP LRBA LRCOL1 LRP1B LRPAP1 LRSAM1 LSM14B LTAP1 LYSMD1 MACO1 MAD1L1 MAFF MAP4K5 MAP7D1 MAPKBP1 MARK4 MAS1L MAST1 MAST4 MB MBP MCF2L MCPH1 ME3 MED16 MEDAG MEF2C MEGF11 MGAT5B MIA2 MIA3 MICA MIDEAS MINDY1 MMP25 MMP26 MOB2 MORC1 MRPL23 MS4A10 MSH2 MSX2 MT1G MTA1 MTG1 MTOR MYEOV MYL6 MYO1B MYO1E MYO5A MYT1 N4BP3 NAV2 NCK2 NCKAP1L NCOR2 NDFIP1 NDRG1 NDUFA13 NEURL1B NEUROG1 NFATC1 NFATC4 NFIC NFRKB NGEF NKX2-2 NLGN2 NLRX1 NMUR1 NOB1 NPAT NR2E3 NR2F2 NRL NSD2 NSMAF NSMCE2 NTM NUAK1 NUMA1 NXN OCLN ODAD2 OPCML OPLAH OPN5 OR10K1 OR14I1 OR2AG2 OR4C15 OR4N5 OR6S1 OSBPL5 OTOS OTULINL PANK4 PAQR5 PARVB PCCA PCDH9 PCID2 PCSK9 PDCD4 PDCL3 PDE10A PDE4B PDE9A PDGFD PDK2 PDLIM2 PDP2 PES1 PHF11 PIEZO1 PIK3CD PITX2 PLAAT2 PLEKHG6 PLEKHH1 PLEKHS1 PLPPR3 PLXNA4 PMEPA1 PNKD POLR3E POM121L12 POU5F1 PRDM1 PRDM13 PRDM6 PRELID3A PRKAG2 PRKAR2B PRKCA PRKCZ PROC PROK2 PROKR1 PRXL2A PSD2 PSMG3 PTGER2 PTGES PTK2B PTN PTPRG PTPRH PTPRN PTPRN2 PTTG1IP PWWP2B PXDN PXMP4 PYGM PYY QKI QSOX2 QTGAL R3HDM2 R3HDM4 RAB11A RAB29 RAB31 RAB38 RAB40C RAD18 RADIL RANBP9 RAP1B RAPGEF2 RARA RASA3 RASGEF1A RASGRP2 RASSF8 RBFOX3 RBM11 RBP1 RCBTB2 RCOR1 RDX RIMBP2 RING1 RNF130 RNF17 RNF222 RNF44 RNF5 RNPEP RPL10L RPL32 RPS24 RPS6KA2 RPS6KA5 RPTOR RRAGC RTP5 RUBCN RUNX2 RXRA RXRB S1PR5 SALL3 SCNN1A SCNN1B SCUBE3 SEC16B SEC22B SEMA4B SEMA4C SEMA6C SETD1B SFMBT2 SFXN3 SH3BP5 SHANK1 SHQ1 SHROOM3 SIK2 SIPA1 SIPA1L2 SIRAL2 SLC12A3 SLC15A4 SLC18A2 SLC22A23 SLC22A4 SLC25A10 SLC25A37 SLC26A1 SLC2A7 SLC35D3 SLC38A2 SLC41A3 SLC45A1 SLC45A4 SLC9A9 SLC9D1 SLCO4A1 SMAD6 SMAD7 SMOC1 SNIP1 SNX32 SNX4 SOD1 SORL1 SOX1 SP140L SP3 SPACA7 SPEN SPMIP6 SPON2 SPRED1 SPRED2 SPRING1 SPTBN1 SRGN SRRM1 SSH3 SSRP1 ST14 ST6GAL1 STARD13 STBD1 STIM2 STIMATE-MUSTN1 STK24 STK32C STK39 STOML1 STOML2 STUB1 STX2 STXBP2 SULF1 SUN1 SYN2 SYNDIG1 SYT8 SYT9 TACC1 TADA1 TAP1 TAP2 TAS1R2 TBC1D16 TBC1D22A TBCD TECRL TEX261 TEX35 TGFBR3 TGM4 THBS2 THEM6 THOP1 TIMM17A TIMP2 TINCR TLE3 TM4SF5 TMEM128 TMEM171 TMEM266 TMEM63B TNIP2 TNK2 TNS1 TNXB TOLLIP TP53I11 TP73 TPM1 TRAPPC12 TRIB1 TRIM26 TRIO TRPM2 TSPAN1 TSPAN12 TSPAN13 TSPAN33 TSTD1 TUBA3E TWIST1 UACA UBE3B UCHL1 UCK2 ULK1 UNG USP36 USP46 UST UVSSA VANGL1 VEGFA VGLL4 VIPR2 VKORC1L1 VPS52 VRK1 WDR1 WDR70 WNK4 WNT10A WNT2B WNT4 YWHAE ZBTB22 ZBTB32 ZC3H12D ZC3H6 ZCCHC2 ZDHHC14 ZDHHC7 ZEB1 ZFAND3 ZFAT ZFHX3 ZFP90 ZIM2 ZNF284 ZNF362 ZNF407 ZNF469 ZNF503 ZNF598 ZNF644 ZNF652 ZNF689 ZNF710 ZNF728 ZZEF1
Column: 41598_2018_37746_MOESM4_ESM.xlsx-Immune_cells-Unnamed_3
Caption: were more variable in CD, and were not enriched in any particular term (Table **S4**)  Supplementary Table S4

Genes (673): AACS ABRAXAS1 ABTB3 ACSM1 ACSS1 ACTN2 ADCYAP1 ADCYAP1R1 ADGRA1 ADGRD1 ADHFE1 ADPRHL1 AGAP1 AGER AGO1 AHDC1 AKNA ALDH1A3 ALDH4A1 ALOX12 ALS2CL AMER3 ANGPT2 ANK3 AP2S1 AP5Z1 APAF1 APBA2 AQP11 ARHGAP12 ARHGAP33 ARID1B ARID5A ARL2BP ASB18 ASZ1 ATG16L2 ATP11A ATP23 ATP6V1F B3GNT7 B4GALT1 BAIAP3 BANP BARHL2 BCAR1 BDH1 BICDL1 BNIP3L BOD1 BRF1 BRINP2 BSCL2 BST2 BTF3 C11orf91 C1QL2 C1orf174 CA4 CABLES1 CACNA1A CALN1 CAMK2G CAMSAP3 CAND2 CAPN11 CAPN14 CASKIN2 CASP8 CAST CCDC12 CCDC69 CCDC80 CCDC88C CCNL2 CCR1 CD180 CD2BP2 CD34 CDC42SE2 CDH9 CDKN3 CEP295NL CES4A CFAP46 CFL1 CH25H CHD6 CHMP7 CHRAC1 CHST6 CIBAR2 CIT CKLF-CMTM1 CLASP1 CLEC12B CLEC19A CLSTN1 CMTM7 CNIH2 CNN3 CNOT12 CNTN3 CNTN4 COL13A1 COL16A1 COL26A1 CORO1A CORO1C COX7C CPNE5 CPNE8 CRADD CREBBP CRTAM CRYBA1 CSGALNACT2 CSK CTDSP2 CTSZ CTTN CUEDC1 CYFIP1 CYTH3 DAGLB DAPK3 DAPL1 DCPS DCTD DDC DEFB131A DEGS2 DLX2 DNAAF4 DNAJB6 DNAJC11 DNAJC28 DNM2 DOT1L DRC11 DRD4 DSP DST DUSP3 DUSP6 DYNC1H1 E2F1 E2F6 EBF1 EDIL3 EFHD1 EFNA3 EHF EHMT1 EIF3H ELF5 ELOVL7 EN2 ENGASE ENO2 ENTPD1 ENTREP1 EPB41L4B EPN1 ERICH6B ESRP2 ETAA1 ETS1 ETS2 F7 FAM131B FAM168A FAM20C FAM227A FAM53A FAN1 FARSA FAT2 FBLN5 FCRLB FEZF1 FGD5 FGF12 FGFR2 FGGY FGL2 FHIP1A FHL2 FOXF2 FOXI3 FOXN1 FOXP1 FOXQ1 FRG1 FRMD5 FRMD8 FRMPD2 FRRS1L FUS FYN FZD5 G6PC2 GABRA5 GALK2 GALM GALNT16 GALNT9 GATA6 GBX2 GFRA1 GGACT GGT6 GINS2 GINS4 GIP GJA10 GJB2 GLB1L GNA11 GNA12 GNL1 GNMT GOLIM4 GOT2 GPR152 GPRC5A GRIN2B GRK1 GRPEL1 GSC GSDME GSTM2 GSTP1 GTPBP4 GUSB GXYLT1 H1-7 H2BC9 H4C5 HAND1 HAS3 HDC HDLBP HHAT HHIPL2 HLA-C HLA-DMA HLA-DOA HMHB1 HOPX HOXA2 HPCAL1 HS3ST5 HSPA1L HSPB8 ICAM4 ID1 IDH3A IDUA IGFBP5 IGSF21 IL15RA IL17D IL38 INS-IGF2 IQSEC1 IRF2BPL ISX ITGA1 ITGB5 ITPKB JADE2 JMJD7 KANK3 KATNAL1 KATNB1 KCNAB3 KCNH4 KCNK1 KCNK12 KCTD10 KDELR2 KIF18B KL KLF6 KLHL38 KLHL42 KLHL6 KLK7 KMT5B KRT26 KRTAP5-6 KRTAP5-9 L3MBTL1 LBX1 LDLRAD2 LDLRAP1 LEUTX LHX1 LIMA1 LIMD1 LIPA LMF1 LOC728743 LONP1 LRCOL1 LRP1B LRPAP1 LRSAM1 LRTOMT LSM14B LYSMD1 MAB21L2 MAD1L1 MAFF MAP4K5 MAP7D1 MARK4 MAS1L MAST1 MAST4 MATCAP1 MATCAP2 MB MBLAC1 MBP ME3 MED16 MED28 MEDAG MGAT5B MIA2 MIA3 MICA MIDEAS MINDY1 MMP25 MMP26 MORC1 MRPL23 MS4A10 MSX2 MT1G MTA1 MTOR MUSTN1 MYEOV MYL6 MYO1B MYO5A MYT1 MYZAP N4BP3 NAA38 NCK2 NCOR2 NDFIP1 NDRG1 NEURL1B NEUROG1 NFATC1 NFATC4 NFRKB NGEF NKX2-2 NLRX1 NMUR1 NOB1 NPAT NR2E3 NR2F2 NRN1 NSMAF NSMCE2 NTM NUAK1 NXN OCLN ODAD2 OPLAH OPN5 OR10K1 OR14I1 OR2AG2 OR4C15 OR4N5 OR6S1 ORAI3 OSBPL5 OTOS OTULINL PANK4 PAQR5 PARVG PCID2 PCK2 PCSK9 PDCD4 PDCL3 PDE10A PDE1B PDE4B PDE9A PDGFD PDIA6 PDK2 PDLIM2 PDP2 PES1 PHF11 PIEZO1 PITPNM3 PITX2 PLAAT2 PLEKHG6 PLEKHH1 PLEKHS1 PLPPR3 PLXNA4 PMEPA1 PNKD POLR3E POM121L12 POMGNT1 POU5F1 PPP2R1B PRDM1 PRDM13 PRDM6 PRELID3A PRKAG1 PRKAG2 PRKAR2B PRKCZ PROC PROK2 PROKR1 PRRT3 PRXL2A PSD2 PSMB8 PSMG3 PSMG4 PTGER2 PTGES PTGR3 PTK2B PTN PTPRG PTPRN PTTG1IP PUS1 PXDN PYGB PYGM PYY QKI QSOX2 QTGAL R3HDM4 RAB11A RAB29 RAB31 RAB38 RAB40C RAD18 RADIL RANBP9 RAP1B RAPGEF2 RARA RASA3 RASGEF1A RASGRP2 RBFOX3 RBM11 RBP1 RCBTB2 RDX RIMBP2 RING1 RNF130 RNF17 RNF222 RNF44 RNPEP RPL10L RPL32 RPS24 RPS6KA2 RPTOR RRAGC RTP5 RUFY2 RUNX2 RXRA RXRB S1PR5 SALL3 SAMD12 SCG2 SCNN1A SCNN1B SCUBE3 SEC22B SEMA4B SEMA4C SEMA6C SERBP1 SETD1B SFMBT2 SFXN3 SH3BP5 SHANK1 SHQ1 SIGIRR SIPA1 SIPA1L2 SIRAL2 SLC12A3 SLC15A4 SLC18A2 SLC22A4 SLC25A10 SLC25A37 SLC2A7 SLC30A4 SLC35D3 SLC38A2 SLC41A3 SLC45A1 SLC45A4 SLC9A9 SLC9D1 SLCO4A1 SMAD6 SMAD7 SMIM24 SMOC1 SNIP1 SOD1 SORL1 SOX1 SP100 SP3 SPACA7 SPEM1 SPMIP6 SPRED1 SPRED2 SPRING1 SPRN SPTBN1 SRGN SRRM1 SSH3 ST14 ST6GAL1 STAC3 STARD13 STBD1 STIM2 STK24 STK25 STK32C STK39 STOML1 STOML2 STUB1 STUM STX2 STXBP2 SULF1 SUN1 SYNDIG1 SYT5 SYT8 SYT9 TACC1 TADA1 TAP2 TARS1 TAS1R2 TBC1D16 TBC1D22A TBCA TBCD TECRL TEX261 TGFBR3 TGM4 THBS2 THEM6 THOP1 TIMM13 TIMM17A TIMP4 TINCR TLE3 TMCO1 TMEM128 TMEM171 TMEM235 TMEM266 TNFRSF1A TNIP2 TNK2 TNS1 TNXB TOLLIP TP53I11 TP73 TPM1 TPO TPRG1 TRAF3 TRAPPC12 TRARG1 TRIB1 TRIM26 TRIO TRPM2 TSPAN12 TSPAN13 TSPAN33 TSTD1 TTC7B TUBA3E TWIST1 UACA UBAP2L UBE3B UCHL1 UNG USP36 USP46 UST UVSSA VANGL1 VEGFA VGLL4 VIPR2 VMO1 VPS52 VRK1 WDR70 WFIKKN1 WNK4 WNT10A WNT2B WNT4 YJEFN3 ZBTB22 ZBTB32 ZC3H12D ZC3H6 ZCCHC2 ZDHHC14 ZDHHC22 ZDHHC7 ZFAND3 ZFHX3 ZFP90 ZNF148 ZNF223 ZNF362 ZNF469 ZNF598 ZNF689 ZNF710 ZNF728 ZZEF1 ZZZ3
Column: 41598_2018_37746_MOESM4_ESM.xlsx-Immune_cells-Unnamed_5
Caption: were more variable in CD, and were not enriched in any particular term (Table **S4**)  Supplementary Table S4

Genes (5): HLA-B HLA-DPB1 NLRC5 TAP1 TRIM15
Column: 41598_2018_37746_MOESM5_ESM.xlsx-Epithelial_cells-Table_S3_Differentially_Methylated_Regions_DMRs
Caption: dimension reduction to search for CpG clusters that define differentially methylated regions (DMRs) (Table **S5**)  Supplementary Table S5

Genes (74): ADA2 APBB1IP ARHGAP22 ASCL2 ATF6B BCAT1 BDKRB2 BRINP2 CA4 CABCOCO1 CAMKK2 CAST CCDC106 CDKN1A CMYA5 COL9A3 DLEU7 DNMT3A DYNLRB1 DYSF EDN3 ERBB2 FCRLB FEZ1 FOSL2 GNMT HAS3 HDAC4 HLA-DOA HOXA5 HOXC4 HPCAL1 IFITM1 KCNJ3 LAMC2 LAYN LRRC41 LTB MARK2 MTNR1A MYO1C NET1 NKX6-2 NLRP6 PCSK9 PDZRN3 PHACTR2 PKHD1L1 PRDM1 PRDM13 PTGDR PTPRN2 RAB38 RAPGEFL1 RARA RGL2 RIN1 RNF130 RNF39 SCGN SFRP2 SHOX2 SKI TAP1 TEF TGIF1 TRIM15 TRIOBP VENTX VPS13D VPS37B WNK4 WNT10A ZFAT
Column: 41598_2018_37746_MOESM5_ESM.xlsx-Immune_cells-Table_S4_Differentially_Methylated_Regions_DMRs
Caption: dimension reduction to search for CpG clusters that define differentially methylated regions (DMRs) (Table **S5**)  Supplementary Table S5

Genes (40): ANKRD40CL ARID1B ATE1 CABLES1 CASP10 CAST CDKN1A COPZ1 CUEDC1 DAB1 DNAJB13 DNAJC1 EHF FGFR3 FXYD2 HLA-B HLA-DPA1 HLA-DPB1 IL15RA LHFPL6 LIG4 MAP7D1 NEDD1 NLRC5 PFKP PKLR PRDM1 PSMB9 RARG RNF220 RNF39 SDR42E1 SMOX SPRING1 SRGN TAP1 TOLLIP TRIM15 ZBTB38 ZFAT
Column: 41598_2018_37746_MOESM3_ESM.xlsx-Epithelial-Table_S2_Gene_expression_data_normalized_counts; 41598_2018_37746_MOESM3_ESM.xlsx-Immune-Table_S2_Gene_expression_data_normalized_counts; 41598_2018_37746_MOESM3_ESM.xlsx-Complete-Table_S2_Gene_expression_data_normalized_counts
Caption: patients and 12 controls, and immune fractions from 7 patients and 5 controls (Table **S3**)  Supplementary Table S3

Genes (37): ABCC3 AKR1B15 BCL11B DIP2C DNAJB13 EPHB6 FGFR3 HEXIM1 HILPDA HLA-B HLA-DMA HLA-DPA1 HLA-DPB1 HMGCS2 INAVA LDB3 LHFPL6 MAB21L3 MFRP NCK2 NLRC5 NOS2 P2RY2 PI4KB PIDD1 PKLR PPARA PREP PSMB9 RGS11 RPUSD4 SDR42E1 SHC1 SLC25A10 TAP1 TOLLIP WNK2
Column: 41598_2018_37746_MOESM2_ESM.xlsx-Epithelial_cells-Unnamed_8
Caption: epithelial and immune fractions, respectively, using FDR <0.05 and delta-beta >10% as thresholds (Table **S2**)  Supplementary Table S2

Genes (36): ABCC3 AKR1B15 BCL11B DNAJB13 EPHB6 FGFR3 HEXIM1 HILPDA HLA-B HLA-DMA HLA-DPA1 HLA-DPB1 HMGCS2 INAVA LDB3 MAB21L3 MFRP NCK2 NHLRC3 NLRC5 NOS2 P2RY2 PI4KB PIDD1 PKLR PPARA PREP PSMB9 RGS11 RPUSD4 SDR42E1 SHC1 SLC25A10 TAP1 TOLLIP WNK2
Column: 41598_2018_37746_MOESM2_ESM.xlsx-Epithelial_cells-Unnamed_10
Caption: epithelial and immune fractions, respectively, using FDR <0.05 and delta-beta >10% as thresholds (Table **S2**)  Supplementary Table S2

Genes (255): ACOT11 ADGRD1 ADGRG6 ADM ALDH3B1 AMOTL1 ANK3 ANKK1 ANKRD22 ANKRD40CL ANKS1B ANP32A ANXA8 AP3B1 APBB1IP APLP2 AQP8 ARHGAP45 ARID1B ATE1 ATP11A ATP4B B3GNT3 BAX BCL11A BEND7 BIN1 BMPR2 BNIP5 BRF2 BRINP2 CABLES1 CAMK1 CAPN15 CASP10 CAST CCND1 CD47 CDKN1A CELF5 CEP85 CGN CLIC1 CLIC5 CLPTM1L CMYA5 COMMD3-BMI1 COPZ1 CRYAA CST7 CTNND1 CUEDC1 CYP4V2 DAAM2 DAB1 DAD1 DCTD DDX52 DEDD2 DIP2C DMTN DNAJB6 DNAJC1 DPYSL3 DSP DYNLRB1 EBF4 EEIG1 EGLN1 EHMT1 EIF2AK3 EIF4E ENPP7 EPOP ERI3 ERICH1 ERN1 EXOC4 FBXW7 FMOD FOSL2 FRMD4A FRMD6 FXYD2 GALNT1 GIT2 GLTP GNG7 GNLY GPR108 GPR75 GRAMD2A GRAMD2B GSDMC GSTM2 GUCA1A HDAC4 HES1 HFE HIPK2 HLA-DMA HLA-DOA HMGCS2 HOXC4 HPCAL1 HYCC1 IGF2R IGSF21 IGSF8 IL15RA INSIG2 IRX4 ISX ITGA7 ITLN1 KATNB1 KCNU1 KDM2B KIAA0040 KIAA0232 KLHL2 LHPP LIMCH1 LMTK2 LPCAT1 LRRC28 LRRC41 LRRC42 LRRC47 LRRK2 LYSMD1 MACF1 MAFK MAP3K1 MAP7D1 MATN4 MBNL2 MBOAT1 MGAT5 MGLL MMP9 MPPED2 MRTFA NACC2 NET1 NGEF NHERF4 NHLH2 NKX2-3 NMUR1 NOSTRIN NPEPL1 NR2F2 NRXN1 NTRK1 OAF OGFOD3 OPCML OSBPL10 OTP PARG PCID2 PDE4DIP PDXDC1 PFKP PHACTR2 PHYHIPL PIGS PKDREJ PLAAT5 PLAT PLEKHG5 PLXDC1 PPCDC PPP1R9A PRDM1 PRDX2 PRKAG2 PRKAR1B PRKD3 PSAT1 PTPRF RALB RARG RASAL2 RCOR1 RDH10 RIPK1 RNF186 RNF220 RNF39 RNF5 ROR1 RPTOR RREB1 S100A5 SAYSD1 SCD SCHIP1 SFXN3 SH3BP2 SH3GL1 SH3PXD2A SH3TC1 SH3TC2 SHH SIPA1L2 SKI SKOR1 SLC12A4 SLC17A4 SLC2A2 SLC35G1 SLC52A1 SMAD7 SMOX SNX33 SNX8 SPAG1 SPOCD1 SPRING1 SPTBN1 SRGN STEAP1B SYN2 TBC1D16 TBR1 TBX21 TET2 TEX29 TMEM135 TMPRSS3 TMTC1 TNIK TNIP3 TOMM20 TPM1 TRAF1 TRAF3IP2 TRERF1 TRIM15 TTC39A UAP1 USP12 USP8 VGLL4 VPS13D VPS37B VTI1A ZBTB18 ZBTB38 ZBTB44 ZFAT ZNF575 ZNF704
Column: 41598_2018_37746_MOESM2_ESM.xlsx-Immune_cells-Unnamed_8
Caption: epithelial and immune fractions, respectively, using FDR <0.05 and delta-beta >10% as thresholds (Table **S2**)  Supplementary Table S2

Genes (248): ADGRD1 ADGRG6 ADM AGER AMOTL1 ANK3 ANKK1 ANKRD22 ANKRD40CL ANKS1B APLP2 AQP8 ARHGAP45 ARID1B ATP11A ATP4B B3GNT3 BAX BCL11A BEND7 BHLHA15 BIN1 BMPR2 BNIP5 BRF2 BRINP2 CABLES1 CAMK1 CASP10 CAST CCND1 CD47 CDKN1A CELF5 CGN CLEC2L CLIC5 CLPTM1L CMYA5 COPZ1 CPXM1 CRYAA CST7 CTNND1 CUEDC1 CYP4V2 DAAM2 DAD1 DCTD DDAH2 DDX52 DEDD2 DIP2C DMTN DNAJB6 DPYSL3 DSP DYNLRB1 EEIG1 EGLN1 EHMT1 ENPP7 EPOP ERI3 ERICH1 ERN1 ETHE1 EXOC4 FAM151A FGFR2 FMOD FOSL2 FRMD4A FRMD6 FXYD2 GADD45B GALNT1 GATB GIT2 GLTP GNLY GPR108 GPR75 GRAMD2A GRAMD2B GSDMC GSTM2 GUCA1A HES1 HFE HLA-DMA HLA-DOA HMGCS2 HOXC4 HPCAL1 HYCC1 IGF2R IGSF21 IGSF8 IL15RA INHBB INSIG2 INSRR IQCJ-SCHIP1 IRX4 ISX ITLN1 KATNB1 KCNU1 KDM2B KIAA0040 KIAA0232 KLHL2 LCAT LHPP LIMCH1 LPCAT1 LPP LRRC41 LRRC42 LRRC47 LRRK2 LYSMD1 MACF1 MAFK MAP3K1 MAP7D1 MBNL2 MBOAT1 MEF2A MGAT5 MGLL MLLT10 MMP9 MPPED2 MRTFA NCOA4 NDUFS8 NET1 NEURL1 NGEF NHERF4 NHLH2 NKX2-3 NMUR1 NOSTRIN NPEPL1 NPY4R NR2F2 NRXN1 NTAN1 NUDT1 OAF OMA1 OPCML OTP PCID2 PDE4DIP PFKP PHACTR2 PHYHIPL PIGS PKDREJ PLAAT5 PLAT PLEKHG5 PLXDC1 PPCDC PPP1R9A PRDM1 PRDX2 PRKAG2 PRKD3 PSAT1 PTPRF RARG RASAL2 RBPJL RDH10 RIPK1 RNF186 RNF19A RNF39 ROR1 RPTOR RREB1 S100A6 SAYSD1 SCD SFXN3 SH3BGRL3 SH3BP2 SH3GL1 SH3TC1 SH3TC2 SHH SIPA1L2 SKI SKOR1 SLC17A4 SLC2A2 SLC30A10 SLC35D4 SLC35G1 SLC52A1 SMAD7 SMOX SNX33 SPAG6 SPMIP9 SPOCD1 SPRING1 SPTBN1 SRGN STEAP1B TBC1D16 TBCA TBR1 TBX21 TET2 TEX29 TIMP4 TMEM135 TMPRSS3 TMT1B TMTC1 TNIK TNIP3 TPM1 TRAF1 TRAF3 TRAF3IP2 TRERF1 TRIM15 TSPAN5 TTC39A UAP1 UBAC1 USP12 USP8 UTS2R VGLL4 VPS37B ZBTB18 ZBTB38 ZBTB44 ZNF704 ZNF860
Column: 41598_2018_37746_MOESM2_ESM.xlsx-Immune_cells-Unnamed_10
Caption: epithelial and immune fractions, respectively, using FDR <0.05 and delta-beta >10% as thresholds (Table **S2**)  Supplementary Table S2

Genes (7): CCRL2 F2 LTF MMEL1 NCF2 SORD XCR1
Column: 41598_2018_37746_MOESM7_ESM.xlsx-Epithelial_cells-Unnamed_5
Caption: of MMEL1 on chromosome 1, appeared to be common to both cell types (Table **S7**)  Supplementary Table S7

Paper: PMC6362130
